Gene lists read by software from the paper's tables and supplementary files (Rummagene). Names were converted to human gene symbols, whatever the organism studied; row order is not kept.

Genes (9): NCOA4, SLC7A11, FTH1, TFRC, SLC39A14, SLC3A2, GAPDH, GPX4, SLC40A1
Column: main.nxml-Table_1-GENE

Paper: PMC11283055
